Paper: PMC10172343 (part 2 of 2)
Source: Rummagene, which extracts columns of genes from supplementary tables. Genes are given as human symbols even where the study used another organism, and not in the table's order.

Column: 42003_2023_4841_MOESM7_ESM.xlsx-Gene_Family-Previous_symbols
Caption: or in HSP + TCR vs TCR + TCR (FDR < 5%, Supplementary Data **4**)  Supplementary Data 4
Genes (415): SIRPA KMT2E PTK2B EHMT1 PPP1R27 ITGAL TRIM39 PHC2 SOWAHA CD27 IL2RB AGAP3 CNST APOBEC3D MRC1 BPTF RNF103 TNFSF13B EPHB3 URI1 PVR CLEC7A PTGDR2 SIRPB2 CD180 PPP1R36 TRIM24 NEURL1 SASH3 RTF1 IFT88 BCL2A1 AGAP1 MELTF JAM2 FANCL TRIM51 CD5 AIRE RNF112 ITGA2B CENPM TNFRSF1A IKZF1 NOTCH3 SMARCB1 SMARCA4 CREBBP SELP TTC7A KLC4 CD86 TRIM37 ARAP2 PPP1R3C TRIM69 CSF3R RNF114 TTC39B CFAP70 NOM1 DNAAF4 CD58 SGMS1 RNF220 WDR11 CEACAM8 CDH1 KAT2A SKIC3 ZMYND8 DNAJC3 PPP1R12B RNF113B PEX5 MAP3K1 PPP1R37 TRPA1 ITGB3 PJA2 RNFT2 CD274 PCIF1 CLIP4 KLC1 PPP1R14A ASAP1 EPHB1 TNFSF4 OPN3 CSF2RB CD9 RNF19B LNX2 UPF1 SAXO4 BBS12 MARCHF7 RBCK1 IBTK TRIM49 RNF212B KIF24 POTEA SMARCA2 AURKB ANKRD36B KANK3 ITGA4 RCHY1 GPANK1 TTC39A CLEC4D PCDH11X KDM2A ENPP3 CD248 TRPV5 SH3RF3 NCR2 FKBP15 IL10RA TRIM3 ZNF419 CDH2 PPP1R17 TRIM68 TEK LNX1 ASPG ELFN1 CCR2 KLRD1 TRPV6 CXCR2 EIF2AK2 TRIM17 DNAJC7 CD8B PPP1R42 STAU1 TRIM63 KMT2C TRIM13 ANK2 RNF207 EPHA2 RNF227 POTEG ANKUB1 SOWAHD TRIM74 TSC2 KANK4 RNF144A CD81 ARAP1 GPSM2 CD74 CSF2RA IFT27 AKAP13 CCR6 SHANK2 IFITM1 CD101 ASAP3 NOTCH1 RC3H2 POTEB CD55 PSG1 TRIM59 TNFRSF1B SAMD10 OSBPL1A BSG CEACAM3 BBIP1 BCAT2 PREX2 SAMD9L BBS2 RGPD8 FGFR3 RNF19A KDM5B CD47 PPP1R12C CBL PEX2 PHACTR3 POTEC AGAP9 PDGFRB AGAP5 ITGA5 ART4 VPS8 CCR9 TNFRSF17 PHF20 CD79B BBS10 NSD3 CD52 MUL1 POTEF CD247 APOBEC4 ANKLE2 RNF115 NSD1 TOR3A ELL SDC1 EPHA8 TRIM26 JADE2 L3MBTL1 PCGF5 KDM7A SLAMF1 CD63 ICAM4 KIT RBM26 IL17RA TRIM38 DPF2 KANK1 SGTA MAGI1 TTC7B CD8A ICOSLG MARCHF5 RNF17 BMPR1A CMYA5 SLC44A1 ENTPD1 YLPM1 CLEC4A TRIM23 PPP1R26 SH3RF2 MR1 TRA2B RLIM ACAP3 CD79A DNA2 TRIM32 ANKRD33 AGAP6 CASP2 BCORL1 INTS12 TRIM54 LILRA5 AGAP2 ARHGAP45 PPP5C SON PPP1R12A TRIM8 PCGF6 IL5RA CD3D PUM3 CCNB1IP1 ITGAX CD40 PFKM ACAP1 KLRK1 MCM2 TRIM66 TRIM77 MIB2 LILRA6 NCR3 TRIM64 BCAM ITGA3 RNF170 TRIM15 CXCR5 RRP1B SNX21 PPP1R11 ITGA2 ZGRF1 PPP1R35 ORC5 TRIM73 JADE1 NAA16 PHC1 MKKS TOMM70 GP1BA RFPL4A TNFRSF4 GPATCH2 DDHD2 ANKRD13A SAMD9 CD300E IFIT3 KAT2B COP1 OBI1 ASH2L TRAF7 ADAM17 IL1R2 WDSUB1 MEX3C PDCD1 MARCHF10 LONRF3 KDM6A ARL6 NFKBIA TRIM25 CD99 TOPORS KIFBP WDPCP TRIM55 MEX3A TRAPPC12 GRXCR1 ANKRD60 CTR9 RNF144B ANKRD20A1 PPP1R14B PHRF1 CD53 KMT2A ANKLE1 SH3RF1 G2E3 MEX3D SOWAHB FIS1 NSD2 CXCR3 KRIT1 MARF1 GABPB2 TNFRSF9 CSRNP3 ING2 IFNGR1 CNOT4 ACAP2 TRPC4AP RSF1 KAT6B CCR5 PPP1R3A INVS MEX3B IL12RB1 TNFSF8 PTPRC PHF21B ANKS1A DDX3Y ERBB2 BIRC2 ANKEF1 CCR3 CBLL2 NECTIN3 TRIP10 TRPV1 RIPK4 CAMSAP3 JADE3 EPHA4 NCR1 PPP1R18 BIRC3 ASAP2 TTC39C ESPN IFIT1B UNKL C5AR1 IGLL1 ARAP3 ANKRD34A TONSL CSF1R TRIM21 AKAP1 KLRC1 ADGRE2 EPHB4 RANBP2 TRIM75 F11R CD48 KDM2B RPS4Y1 ASB10 SAMD4A TRIM10 POTEE TRIM50

Column: 42003_2023_4841_MOESM7_ESM.xlsx-DEGs-gene_id
Caption: or in HSP + TCR vs TCR + TCR (FDR < 5%, Supplementary Data **4**)  Supplementary Data 4
Genes (571): SHANK1 ENTREP1 ZSWIM4 PLXDC2 LATS2 UGCG ADGRG3 CA13 ZC3H12A TGFA JUP NECAB3 STX3 APOBR FUCA1 FCER1G FOXP4 PALD1 GEM BCAS1 BAIAP2 SORT1 LONRF3 GAS7 RHOBTB2 KIR2DL3 RGS3 PLCH1 CLEC11A SIGLEC5 ACVR1B MTCL1 UBASH3B CRACR2B SLCO4C1 GPR108 KRT83 ARHGAP9 RRBP1 PDGFD JMY AKR1C1 MAP3K8 KIAA0930 FAM47E-STBD1 ID2 GUCY1A1 SERP2 KIR2DS4 KCTD11 LRRK2 SCRN1 GAS2L3 LANCL3 CLEC12A HOXA9 FUCA2 KRT85 PPP1R26 DDAH2 XYLT1 MMP15 ELOVL6 TM6SF1 RORC LSR ZNF608 APOBEC3G MRNIP USP43 CTSW MATN2 ZBTB10 KIFC3 PPP1R9A PXN NQO1 PRDM11 IFITM10 C3 MMP25 RTKN HSH2D CCR1 MCF2L ZNF572 RGS9 DENND3 TPST2 WNT11 IL17RE KRT81 TNFRSF10D ARHGEF40 CMTM1 NCR3 IL33R ARHGAP6 STARD10 SOCS2 ZCCHC24 RAB44 CCDC78 TOX2 SLC24A3 KDM5B CLIP2 CLEC2B SLC22A15 IL18RAP VCAN PEAK3 LDB2 WNT10A B3GALT5 CIMIP2B PTPRD KLRB1 SPRY2 SPINK2 SRPX LRRC75B TBC1D20 ME1 HEXA ADGRL2 MXD1 CYRIA IRAK3 SEPTIN11 GOLGA8M RXRA CEBPE IL18 EPDR1 GPR141 CTSA GOLGA8O H2BC12 F13A1 PHETA1 SHISA2 ADAMTS1 CRTAM MMP14 TOR4A RNF157 FMNL3 KRT86 GAB1 FCRLB ATOSB LAT2 TOGARAM2 SLC37A2 TIE1 LYNX1 HOXB6 TYROBP SLC35F6 PAM TCIRG1 RIN3 GPR34 TBXAS1 GFOD1 PRSS57 PRG2 RASSF8 ADCY6 ALDH3B1 RUSC2 KLRC2 SCPEP1 MAPRE3 LRRC25 LIMK1 GOLGA8N CLIC3 HHEX MB IL23R ASAH1 PCDH9 TMCC3 TRIM58 SLC16A3 FYTTD1 SGK3 LHFPL2 FBXO6 UACA LST1 MEIS1 CACFD1 PREX1 AJUBA COXFA4L3 TENT5A SLC34A1 TRAM2 PLCH2 SMAGP ZNF469 DLL1 ANGPT1 APOL4 TGFBR1 USP30 GUCY1B1 TPMT OSBPL5 TBX21 PLCG2 HCFC2 GPR84 PDK4 NOL4L HSPA6 ACKR2 ARHGAP31 ITGB2 MGST1 FGD4 RGS18 NLRP3 CYP1A1 TIAM1 LDLRAD3 COL4A4 ZFR2 LTC4S RANBP17 NCR2 CTNND1 CSF2RB PRAM1 TEC BCL2L2 ZMAT3 REPIN1 SUSD6 CD276 ZNF385A IRF8 SIGLEC14 TLR2 TLR4 HECTD4 ACOT4 IL17RA WDFY2 PHLDB1 NEK10 HOXB2 SDSL SPECC1 SRC B3GNT8 JAZF1 PLEKHN1 CAPN12 INAVA CST3 KLRD1 STARD9 LRP1 PTPN4 CLNK LMO4 WWC2 AKR1C2 CA8 AHR AGTRAP TLE1 SFMBT2 FEZ1 PLXNB1 PLXNA4 PLXNA1 SOS2 CDH17 THBS1 MLC1 HOXB3 CFHR1 NCR1 FFAR2 ABCA2 LRRC49 CCDC74B GCLC HOXB5 SLC4A10 FNDC3B RGS6 ANKRD50 SCARF1 HIP1 ARHGEF12 GYG1 CDH2 SPI1 MRAS GNPTAB TNFSF11 AHDC1 ALDH1A3 KIR2DL1 CD300LB TSPAN15 ITGAX FBXO2 B3GNT7 RHBDF2 NECTIN2 CPAMD8 ALDOC ZDHHC14 NKG7 SUCNR1 CARNS1 PPP3CA CPA3 COL23A1 PLD1 CLSTN3 SACK1H SUSD2 MOCOS KIR2DL4 CD300A DOCK5 SLFN12 EIF5A2 PDZD2 TNFRSF18 SAMD12 CNR2 CAMSAP3 AKAP5 RIT1 GNG12 RNASE3 BANK1 MAFF DPF3 ADGRE5 ADAM12 PAQR6 NINJ2 P3H4 JAG2 NEIL1 B4GALT6 KLRF1 RAB32 GBA2 CCNJL TESK1 DRAXIN ZNF516 PSTPIP2 APMAP SPATA9 ARRDC3 AFAP1L2 RALGAPA2 ZNF844 KANK3 LACC1 BACH1 SLA CLIP4 PTGDR STOM CEBPD KIF13A SLFN13 PWWP2B FYCO1 CARD11 ZFP36L1 ADAM28 ADGRE2 CXXC5 GOLGA8Q CPD KLRF2 NCF1 ABCB1 BTG2 LILRA2 F2RL3 TTC38 OPHN1 MPV17L CYTH3 TGM2 DLGAP4 LINGO4 THAP10 RIPK2 ETV5 RHOBTB3 LZTFL1 SEMA6C STBD1 BICC1 SSH3 CCND1 CAPG CEBPB SLC49A3 CD63 CD59 SLC4A4 PRG3 IGF2BP2 GOLGA8R PHACTR1 PLXNC1 NUDT14 FKBP9 ZNF677 CRISPLD1 ZFHX3 CTBP2 ATP8B4 FCGR3A ATOH8 FCGR3B DOK3 UGGT2 MATK LMTK1 TST UNC93B1 TMIGD2 ABCA7 OR2W3 RHOC SLC1A3 ATP10D PLCB1 FGR EPS8L1 BIVM SGMS2 ITGAM ABHD15 GRIK4 NLRP7 NCAM1 PRR5L HOPX SRGAP3 PITPNM2 PLEKHO2 FAM3C CTSD AKR1C3 SMAD6 ARMC5 TOX ZBTB47 IKZF2 SIGLEC7 LYN DST IL18R1 ARK2C IRAK2 IRF5 RNF130 CD244 GOLGA8S MACC1 EPX HOXB4 CCPG1 MGAT3 RAB36 TNFSF4 PIK3AP1 GSN MAML3 SLC37A1 LPAR1 SLC43A2 PRF1 VAV3 TRIM7 ARVCF HIP1R FCGR2A SORCS1 TBX2 PTPRE KIT MGAT5 CCDC50 CD300C FES COL9A2 TMEM163 IQSEC2 DMTN CLC SPTSSB KIR3DL1 KLHL36 HPS3 SYK TGIF1 LIM2 NOTCH1 TSPOAP1 PTGER3 CPT1A HIPK2 ORAI2 HOXA10 CDKN2B ERMP1 CACNA2D2 ZNRF3 CFH HDAC9 PCYOX1 IL1R1 TMEM86A RNASE2 SQSTM1 AFAP1L1 ZNF223 ZBTB16 RCBTB2 ATP10A SH2D1B SPRY4 SH3TC1 CATSPER1 SKAP2 FBP1 NRIP1 SPRED1 DAPK2 CRIM1 STK17B PTAFR TXK BMP8B RASD2 KLRC3 GABARAPL1 RAB3D CDKN2A KLRC1 ANTKMT GRINA PTGS1 GPR82 CHMP4C IL2RB GSE1 CDCP1 PIP5K1C TRIO DOK7

Column: 42003_2023_4841_MOESM7_ESM.xlsx-DEGs-gene_name
Caption: or in HSP + TCR vs TCR + TCR (FDR < 5%, Supplementary Data **4**)  Supplementary Data 4
Genes (571): ZBTB10 STK17B CEBPE HCFC2 PTGDR SH2D1B USP30 KLRB1 CCDC74B HDAC9 SPATA9 GSN DAPK2 CAMSAP3 CRACR2B IL17RA NECAB3 TPST2 SORCS1 PTGER3 WNT11 F13A1 ORAI2 SPRED1 CD244 THAP10 CCR1 THBS1 CD63 PXN ZNRF3 HECTD4 LRRC49 RGS9 COXFA4L3 LIM2 NLRP3 GOLGA8R CPA3 SPRY4 HIP1 SLC49A3 NOTCH1 EPDR1 XYLT1 ARMC5 PTPRE RANBP17 CDH17 FAM47E DDAH2 NUDT14 GAB1 PRF1 ARHGEF40 REPIN1 ZNF385A IRF5 B4GALT6 IGF2BP2 CLIP4 SIGLEC7 MRAS ME1 TENT5A KLRC2 ADAMTS1 SDSL FBXO2 CACFD1 SLC22A15 COL9A2 KIR2DL4 ANTKMT SMAD6 MTCL1 CCND1 RHOBTB3 CCPG1 SUSD2 IFITM10 TOX2 FAM47E-STBD1 MACC1 CAPG TBXAS1 SPI1 CLNK FGD4 MMP25 TSPOAP1 ITGAM UGGT2 AFAP1L1 UACA MOCOS TEC HPS3 MAFF TSPAN15 CD276 CDKN2A GOLGA8M PHLDB1 ADCY6 JMY ADAM28 SIGLEC5 ATOSB IL18 HOXA10 MPV17L ASAH1 APOL4 PRAM1 FCGR2A ZMAT3 MLC1 MAML3 SLC37A2 FCGR3A ENTREP1 TBC1D20 AKR1C2 GOLGA8N CDCP1 FCGR3B ZNF469 TLR4 JAG2 SLC16A3 CLEC12A FES SLFN13 RHOBTB2 PLXNC1 NOL4L RHBDF2 GYG1 PDGFD CD59 GNPTAB NQO1 ZBTB47 MCF2L GEM SH3TC1 CST3 HOXB4 CARD11 ZC3H12A B3GALT5 IRAK3 NLRP7 ZSWIM4 SUSD6 KLRC1 AKR1C1 TNFRSF10D CFH ZFR2 KANK3 SGK3 EPS8L1 TTC38 SHANK1 HSPA6 SLC34A1 NEK10 ARHGAP9 DOCK5 GPR141 GOLGA8Q PLXDC2 IKZF2 CACNA2D2 KIR3DL1 ZNF844 CRIM1 LILRA2 DRAXIN ERMP1 CD300A IL23R SLC37A1 AGTRAP CRISPLD1 INAVA FYTTD1 KIT SSH3 TYROBP DLL1 SRGAP3 FKBP9 NKG7 GABARAPL1 PRR5L AHR GUCY1A1 CPT1A SKAP2 GNG12 GPR84 C3 STARD10 IL1R1 FYCO1 PLXNA1 IQSEC2 CCDC50 LMO4 MATN2 TGFA SOCS2 PLXNA4 PHETA1 LST1 DOK7 FFAR2 JUP APOBEC3G KLRC3 RIN3 CTSA PALD1 SMAGP MGST1 SOS2 RAB3D TNFSF4 KRT85 CTSD CAPN12 RNASE3 AKR1C3 TOR4A ELOVL6 LONRF3 SACK1H PITPNM2 LHFPL2 AFAP1L2 CPAMD8 TST TMEM163 CTSW MB CATSPER1 RXRA ARHGEF12 APOBR SGMS2 ARK2C CARNS1 CD300C LRRC25 NRIP1 CNR2 PRG3 PEAK3 JAZF1 PIK3AP1 HIP1R BIVM FBP1 P3H4 KRT86 ALDH3B1 LDB2 TNFSF11 AHDC1 ZFHX3 UBASH3B PLEKHO2 SPECC1 COL4A4 CIMIP2B TRIM58 TRIO OSBPL5 SLC24A3 SLA ABHD15 ETV5 RNASE2 PCDH9 PLCG2 F2RL3 PPP1R9A CTNND1 SRPX LPAR1 KRT83 KDM5B CTBP2 TRIM7 GRIK4 TMEM86A LZTFL1 ADGRL2 CRTAM RAB36 DOK3 BCL2L2 SRC WNT10A NEIL1 NCR3 CLSTN3 SLC4A4 KIR2DL3 CYP1A1 IL2RB ZNF572 KLRD1 NCAM1 BMP8B H2BC12 OPHN1 RRBP1 TLR2 RIPK2 GAS7 LIMK1 SEMA6C IL17RE PREX1 DST HOXB6 RCBTB2 B3GNT8 LRRC75B TMCC3 ATP10D CXXC5 SPTSSB HOXA9 TIAM1 CDH2 ZNF223 PCYOX1 EPX HSH2D GPR34 NCR2 PWWP2B SLC4A10 CA13 BAIAP2 ARHGAP31 SCARF1 ARHGAP6 TM6SF1 RGS18 LTC4S CFHR1 EIF5A2 LMTK1 SORT1 ZNF677 CPD KCTD11 MATK GRINA PSTPIP2 PLD1 HHEX FNDC3B ZNF608 SIGLEC14 LRP1 FEZ1 ATP10A MMP14 RAB44 SLFN12 GOLGA8S GOLGA8O TMIGD2 STARD9 TOX PTAFR GCLC BANK1 SUCNR1 TGM2 ITGAX PRDM11 HEXA PIP5K1C TRAM2 SERP2 ADGRG3 OR2W3 AKAP5 CCDC78 AJUBA SPINK2 FBXO6 BICC1 LDLRAD3 LRRK2 ZFP36L1 WWC2 ARRDC3 SFMBT2 PRSS57 KIFC3 SLCO4C1 TLE1 VCAN ZCCHC24 TBX21 TOGARAM2 ANKRD50 PRG2 LYN IL33R PDZD2 TBX2 LSR RTKN MRNIP STX3 CLEC11A FGR CCL23 BTG2 PPP1R26 KIF13A ABCB1 PIK3R6 ARVCF ABCA2 RORC TCIRG1 LACC1 CYRIA RUSC2 RGS6 ITGB2 APMAP NCF1 ZBTB16 PPP3CA UGCG RASSF8 COL23A1 HOPX PLEKHN1 RIT1 LAT2 CEBPB CSF2RB TESK1 MAPRE3 ZNF516 KIR2DS4 ABCA7 CYTH3 HIPK2 CD300LB ANGPT1 PHACTR1 CLC ADAM12 TGFBR1 GUCY1B1 CCNJL BACH1 FCRLB ACKR2 CMTM1 GPR82 SLC1A3 CLIP2 CEBPD TPMT KLRF1 RHOC PAQR6 ATP8B4 ALDOC RGS3 PDK4 PLCH1 KLRF2 GSE1 NCR1 UNC93B1 VAV3 CDKN2B SLC43A2 RALGAPA2 GAS2L3 ADGRE2 SLC35F6 ATOH8 NECTIN2 KLHL36 SPRY2 DPF3 LANCL3 DENND3 FUCA1 CA8 WDFY2 KIR2DL1 MGAT5 SAMD12 MEIS1 PLCH2 HOXB2 HOXB3 RASD2 ACOT4 MMP15 FMNL3 DMTN LATS2 FUCA2 SQSTM1 ALDH1A3 FAM3C PTPN4 IRF8 PTGS1 USP43 PLCB1 CLIC3 FOXP4 RAB32 SHISA2 RNF130 SCPEP1 TGIF1 IL18R1 CLEC2B GFOD1 MAP3K8 TIE1 ACVR1B B3GNT7 SYK IL18RAP GPR108 HOXB5 FCER1G NINJ2 PLXNB1 MXD1 MGAT3 RNF157 LINGO4 LYNX1 IRAK2 PTPRD ID2 TNFRSF18 ZDHHC14 DLGAP4 CHMP4C SCRN1 BCAS1 STOM PAM KRT81 TXK KIAA0930 GBA2

Column: 42003_2023_4841_MOESM7_ESM.xlsx-DEGs-TF
Caption: or in HSP + TCR vs TCR + TCR (FDR < 5%, Supplementary Data **4**)  Supplementary Data 4
Genes (77): JUP IKZF2 ZNF677 ZBTB1 HOXB2 HCFC2 HIPK2 ZBTB47 ZNF572 PLXNA1 CDKN2A TOX2 KDM5B RGS6 LMO4 SSH3 JMY TOX HOXB4 PRDM11 HOPX TXK SQSTM1 MXD1 KLHL36 CEBPD PTGER3 ZSWIM4 NOTCH1 ZNF469 PLXNB1 MMP14 UACA ZMAT3 IRF5 DPF3 JAZF1 LZTFL1 ZNF223 HOXB3 RNASE2 ID2 RXRA REPIN1 MAML3 FOXP4 RGS9 RORC RIN3 ERMP1 ZNF844 HDAC9 PLXNC1 PREX1 IRF8 MACC1 GAS7 TBX21 CTNND1 ZNF516 MGAT5 AHDC1 TGIF1 TLE1 LSR LDB2 ZBTB16 SLC4A1 BTG2 ZFP36L1 BACH1 NRIP1 MAFF ZFHX3 CTBP2 AHR CEBPB
